Paper: PMC9214033
Gene lists read by software from the paper's tables and supplementary files (Rummagene). Names were converted to human gene symbols, whatever the organism studied; row order is not kept.

Column: Table1.DOCX-2-Table_S2_Genes_of_heart-specific_protein-protein_interaction_network_1
Caption: Click here for additional data file
Genes (49): AIFM1, AIMP1, AIMP2, APP, BID, CAV1, CBL, CCDC8, CDH5, CHD3, COPS5, CXCL12, EGFR, ELAVL1, ESR1, FBXO6, FGA, FN1, FYN, GRB2, HDAC1, HIF1A, IGF1R, IGF2R, IL6ST, KCNIP3, KDR, MAPK14, NCK1, NPM1, NRP1, PAK1, PDGFB, PDGFRB, PIK3R1, PYCARD, RNF2, ROBO1, SDC2, SDC3, SNW1, SRC, STC2, SYK, THBS1, TLE1, TNFRSF10B, VAV1, ZC3HAV1

Column: Table1.DOCX-3-Table_S3_TFs_and_miRNAs_of_TF-miRNA_coregulatory_interactions_network_1
Caption: Click here for additional data file
Genes (78): ABL1, ACKR3, AGTR2, AIMP1, AR, ATF2, BACH1, BID, BMP6, CBL, CEBPA, CEBPB, CREB1, CTCF, CTNNB1, CXCL12, E2F1, EDN1, EGR1, ESR1, ETS1, FGA, FOS, FYN, GATA1, HDAC1, HIF1A, HNF4A, IGF1R, IGF2R, IL12A, IL1RN, IL6ST, JUN, KDR, LMO2, MAX, MYC, NFKB1, NR2F2, PAK1, PAX5, PDGFB, PDGFD, POU2F1, POU3F2, PPARG, RELA, RFX1, ROBO1, SDC2, SMAD2, SMAD4, SP1, SPI1, SREBF1, SREBF2, STAT1, STAT2, STAT3, STAT5A, STAT5B, STAT6, STC1, STC2, TAL1, TBP, TCF3, TFAP2A, TFAP2C, TNFRSF10B, TP53, USF1, VSX2, YY1, ZBTB16, ZC3HAV1, ZEB1
